Source: Rummagene, which extracts columns of genes from supplementary tables. Genes are given as human symbols even where the study used another organism, and not in the table's order.

Genes (8): PDE11A PDE4D MIF CD44 PDE4B PDE3A CD74 PDE10A
Column: GLIA-73-905-s003.pdf-0-Unnamed_0

Genes (13): PRKCA EIF4B MAPKAP1 RPS6KA6 RPS6KA1 PDK1 RPS6 MAPKAPK2 SGK3 EIF4E RPS6KA2 RICTOR SGK1
Column: GLIA-73-905-s003.pdf-1-Unnamed_0; GLIA-73-905-s003.pdf-2-Unnamed_0

Paper: PMC11920683
